Paper: PMC8840971
Gene lists read by software from the paper's tables and supplementary files (Rummagene). Names were converted to human gene symbols, whatever the organism studied; row order is not kept.

Column: NIHMS1759015-supplement-Table_S2.txt--Gene; NIHMS1759015-supplement-Table_S1.txt--Gene
Caption: or decreased compared to normal adjacent tissue with a Z-score ≥2 or ≤−2, respectively (**Supplemental Table 2**)
Genes (1131): APIP FPGS DHFR DGKD ALDH2 TUSC3 MTAP TBXAS1 DHCR24 IDUA COX4I2 UMPS ACOX1 PDXP MOGS HAAO PDHA1 B3GAT3 DNMT1 POLD4 HMGCS1 MMUT POLR2K ST6GALNAC5 COXFA4 PIGN LIPT1 KLF15 NDUFA13 UPP2 CDO1 PIP5K1A HYAL2 UQCRC1 CYP17A1 ALG14 THTPA FAH CEL POLR2A MOCS1 GMPPB INPP4A PNLIP SGMS1 CYP26B1 A4GALT AGPAT2 PRPS2 TK1 NAGS DGAT2 TKFC SHMT2 ENO1 CSGALNACT1 LIPC DGUOK LDHC MAT2B AANAT DCK TPO NDUFB2 AMPD2 PGAM1 MCAT CYP2C9 HSD3B7 UGDH CYP8B1 HSD17B7 OGDH PIGM IL4I1 KL ALOX15 PMM2 FDFT1 PGM1 NDUFA3 ACY1 GALNT12 BPNT2 ST3GAL1 GAD1 ALOX12B G6PD AMD1 ALDOA DGKH PYCR3 ACSS2 PAFAH1B2 TYMS TDO2 DCT AMACR B3GALT6 IDH3G NMNAT1 IPPK ALOX5 POLA2 KHK NDUFA12 AK7 NAMPT EXTL3 PLCB3 G6PC1 MTHFS PAFAH1B1 GALNT13 LCLAT1 POLD3 GALNT6 UGT2B7 SMPD3 UAP1L1 PLD2 SRM GALNT5 ENO2 UQCRFS1 COX6C PLAAT3 PLCB1 HADHB DAO ALG6 PIGS NME1 PGM2 ST3GAL6 EBP NDUFA8 PAFAH2 HKDC1 AKR1C4 INPP5B BHMT HMGCL GAPDHS MINPP1 ATP6V0E2 POLR2J2 LPIN2 PIGU GALNT3 CKMT2 TRIT1 PKLR DUT MGAT5B IDI2 BCAT2 POLD2 ATP5PO UXS1 PIGW ATP6V0B PLCE1 ATP6V0A2 MGLL MTM1 GNPDA1 INPP4B COQ5 AGMAT PRDX6 NDUFS6 NDUFS1 ADSS1 CS FPGT ASS1 POLR3B GBA2 UCK2 PIGK HGD TYRP1 MCCC1 FCSK SUCLG1 PGAM4 PGK1 ACSL3 NOS1 NT5C1A NDUFS4 TK2 TPK1 SPHK2 CYP7A1 POLR1E PRIM1 GAPDH OXSM GBE1 B4GALT1 POLR1F ALDH1B1 PLCG2 UQCRB ADAM29 AGK POLR3K ACOT1 ENO3 PI4K2A TST TKTL2 CYP2E1 HSD17B1 ASAH2 ATP5ME PIGT DAD1 PLA2G4F NDUFAB1 PNMT CKMT1A PLA2G2A DTYMK ISYNA1 GDA PDHX PMM1 GALC NDUFS8 CMAS MECR FUT1 LDHA UROC1 SDS ALDH3A1 ACSM1 CKMT1B SUCLA2 CRLS1 MAOA MCEE PLD3 PTS ACADL PAFAH1B3 COX15 GCNT1 MGAT4C POLR2I BPNT1 B3GALT1 RDH16 AGPS PECR TAT RDH8 CSGALNACT2 PANK2 MDH1 ATP6V0D2 RPN1 JMJD7-PLA2G4B DGKZ PIGL GPAA1 TH POLE3 SDHC ACMSD MAN1B1 PTGIS NDUFB1 DCTD PPCDC PHGDH PSPH GSS ACADM CYCS DPYS FUT5 APRT SORD AK5 CMBL PIGB NDUFC2 LTC4S FASN PIGC TKT HYI LDHAL6A ATP6V1G1 UGT8 PIGQ MAN1C1 NMNAT3 AGPAT1 NT5M GALNS PCK1 SGPL1 PIK3C2B HEXA RRM2 DEGS1 MPST OAT ATP6V1G2 PLA2G6 KYAT1 PYGL COASY PNPO B4GALT2 CYP1A2 ACSBG1 AGXT CYP26C1 UPP1 LDHB PPCS UGT1A9 CHSY3 SEPHS1 UGT2A1 DPAGT1 GMDS GATC HGSNAT RRM2B TALDO1 ACSM2B NDUFA6 LPCAT4 GALNT14 NME3 FDPS AHCYL1 LCT PGS1 CHPF2 CTH OTC UPRT PLA2G1B ACOT8 PAH DHRS4 GALNT17 GANAB CNDP1 PGLS POLR1A COX5B HSD17B3 UGT1A8 DLD ST6GAL1 ADH1B HPSE2 FUT4 XDH LPCAT2 UGCG ATP6V1E1 PIGA DBT AMY2A CES1 COX5A ADH5 ATP6V0E1 CYP27A1 ALG10 GBA1 NDST3 B3GNT3 CDIPT UQCRQ NDUFA5 ST6GALNAC1 REV3L PFKM HACD1 PLPP2 ATP5PF CYC1 DSE ALG5 PEMT DNMT3A ACSBG2 NDUFA9 HIBCH INPP5E ST8SIA1 EXTL2 NDUFB5 PON3 LPCAT1 ATP6V0A4 PHOSPHO1 NDUFV1 ALDH3B1 MGAT2 B3GNT2 DCXR CHPF HSD17B12 RPN2 ALDH1A3 EXT1 B3GALT4 BPGM ENPP1 LIPT2 ACADS GLUD2 IVD CRYL1 BAAT ST6GAL2 PTGDS COX17 HAL PDHB RPIA BDH1 PTDSS1 ALDH7A1 GPI CYP4F8 ANPEP SPHK1 MGAT4A GBGT1 TYR DLST ENPP7 AMT DGKQ NADSYN1 MPI POLR2H ENPP3 ENOPH1 CYP3A5 NDUFB7 PIGX GPAM SARDH SQLE POLR1D HSD17B10 PTGS2 AMDHD1 UGT1A6 PRPS1L1 POLR2J3 LPIN1 POLR3A PIGH PLA2G7 GGT6 ALAD PCYT2 IDS MRI1 DHCR7 HK1 CYP11B1 DGKA AFMID HPGDS ALDH4A1 FUT6 ALDH3B2 GART ALDOB GCNT2 ATP5PD DPYD CYP2B6 ALG3 COX10 CNDP2 NME5 ACACA GSTZ1 PNPLA3 PIGP PFKP INPP1 NDUFB4 PLA2G4A DOLK TPI1 ETNK2 GCLM NDUFV3 PYGM FUT8 B3GALNT1 ALDH18A1 PYGB ASNS GFPT1 ALG9 ALDH3A2 ALPL ATP5MC3 NT5C1B COMT SELENOI ATP6V1C2 ST3GAL2 PNLIPRP2 GK ECHS1 ACAA2 ALDH6A1 ATP5MC1 COX6A2 KDSR RDH12 ATP6V0A1 HSD3B2 AKR1A1 PTGES2 PLA2G4C PLA2G5 ATP5F1B HSD17B6 CDA POLR2E GNPDA2 RDH10 NT5E PRPS1 PFKL NDUFS3 CYP27B1 PIP5K1B NDUFB11 DBH ALG8 DGKE ASMT GCK NDST2 ALDH5A1 ADH6 GAL3ST1 ADSL MAN2A1 NME2 ATIC GOT2 SMPD2 ITPKB ADH1C GALNT2 PAPSS1 NDUFB10 SLC33A1 AHCY ACSS3 C1GALT1C1 ME1 NOS2 EPHX2 NNMT ACOX2 GNE NT5C2 ME3 PDHA2 IMPA1 RIMKLA POLR3H PIGF ASPNAT GAMT ATP5F1A PAPSS2 HMGCS2 CYP2C19 SDHA ATP5MG ETNK1 GALNT8 ST6GALNAC3 LIPG ACAD8 NDUFB3 KYNU MAN1A2 MTHFD1 HYAL4 SCP2 CHSY1 AK2 GALK1 ST3GAL5 GALM ST6GALNAC6 POLR2D NDST1 TKTL1 COX7B AKR1D1 CYP2C8 ADO ALDOC IMPA2 LIPF CSAD ATP6V0C POLR2F P4HA1 LTA4H SUCLG2 MOCS2 PTGES POLR1H SLC27A5 MTHFD2L NAT1 GALNT11 PLA2G3 ACSL5 DMGDH POLR3D PSAT1 GPT SAT2 PISD GUK1 KYAT3 AHCYL2 NME1-NME2 PHOSPHO2 PLA2G2F EXTL1 DCTPP1 GMPS PLPP1 MTHFR CYP2R1 POLR2J NDST4 CHPT1 PGAP1 DNMT3B UGP2 GUSB CYP4A11 B4GALT6 NDUFV2 HYAL1 ATP5MC2 CYP2C18 UQCR11 ACO2 TECR PGD XYLB BST1 B3GNT4 GCLC HAO1 CDS1 B4GALNT1 BDH2 AKR1B10 CYP2S1 DPM3 PI4KA RDH11 PLA2G10 POLG CTPS2 AMY2B SPTLC3 HMGCR CMPK2 FUT3 ACAA1 ADPGK BTD HSD11B1 AOC3 POLR3C ACSL1 HPRT1 TCIRG1 COQ2 PLD1 GCNT3 ATP5F1C CYP4F2 ATP6V1H PTGES3 NFS1 GALT B4GALT3 PLCB2 IDO1 SDHD CEPT1 NMNAT2 GGT1 PLCD4 MVD GALNT7 PLB1 DPM2 B3GALT2 ATP6V1C1 DHFR2 AADAT XYLT2 G6PC3 PRODH H6PD CYP21A2 IDH3A NDUFB8 HAO2 UGT2B11 ATP6V0D1 HLCS AGPAT4 ATP6V1A ARG1 ADH7 ACSS1 MVK GLUD1 PLA2G4E FUT9 PLCD3 PIGV NDUFA10 POLR3F AASS HDC ATP6V1D SEPHS2 HSD17B8 PCYT1A CKB ALG10B DHRS3 PANK3 LAP3 SDHB DLAT MLYCD G6PC2 HEXB UROS PCCB GANC CHKB GLB1 CBR1 GGT5 NDUFS2 EPRS1 ADSS2 MGAT5 AGPAT3 TM7SF2 GLS ADI1 PANK4 B3GNT6 AUH STT3B IDH2 ST3GAL4 PLA2G2D TRAK2 TAF9 GMPPA GCH1 RPE DHRS9 ACADVL MAN1A1 DEGS2 FBP2 PLPP3 CYP11A1 ACSM3 HMBS COX6B1 ITPA IDO2 NME4 NDUFB6 ATP6V1B1 PI4K2B TGDS NSDHL INPP5K SMPD4 MTHFD1L FTCD COQ3 RIMKLB PANK1 POLR2C PLD4 UCKL1 MGAM ACOT4 SHMT1 CD38 CHDH QRSL1 RGN DGKG PNP MTHFD2 NDUFS7 NME6 PIK3C2G FECH FOLH1 ADK CYP2A6 GALE ST3GAL3 LIAS P4HA3 B4GALT7 AOC2 STT3A UGT1A1 ATP5PB ALOX15B POLG2 NANP ASAH1 DGKB GCDH ARSB SPTLC2 GCNT4 MMAB ODC1 ALDH1A2 PRIM2 PDXK IDH1 HPD AMPD3 CYP51A1 UGT2B10 GALNT4 SGSH RFK FUT7 SAT1 NDUFA2 PNPLA2 POLR3GL CYP2U1 UGT2B15 BCKDHA GGT7 ACACB MAT1A ST8SIA5 PGK2 PON1 SMS UQCRHL COQ6 DHRS4L2 PIGY PIP5K1C ACER2 UGT2B4 ALG1 ACER1 ALPP MAT2A ALG12 OLAH ASL ASPA GAA ST6GALNAC4 HYAL3 ALOX12 CYP24A1 COX6A1 SYNJ1 PCYT1B PRODH2 NDUFA1 POLR2B MBOAT1 OGDHL GFUS MTR PGAM2 B4GALT4 NOS3 PLCB4 PIP5KL1 PIK3C3 GAD2 FUT2 AK1 NAT2 CPS1 EARS2 PNLIPRP1 ACO1 HACD2 ALDH9A1 GPAT2 PI4KB ACADSB ATP5MF CHKA PTDSS2 B3GNT5 ELOVL6 GALNT10 POLD1 PON2 DHODH POLE2 AOX1 ADH1A MOGAT3 PIK3C2A PFAS ALG2 B3GALT5 UGT1A10 CPOX GALNT1 GLYCTK NANS ACSL4 LDHAL6B MAOB ALAS2 CBS CAD GLS2 ATP6V1F PLCG1 POLR2G ITPKC UGT1A7 HIBADH HPSE GRHPR NDUFA7 PTGS1 POLR2L QDPR PLCD1 PAICS CYP1A1 LSS MCCC2 HSD17B2 UCK1 MDH2 ALLC PYCR1 QPRT DDC PPOX ITPK1 IDI1 GALNT9 ACOT2 POLR1C BCAT1 SPR ABAT C1GALT1 ATP6V1B2 HK2 PGP XYLT1 PYCR2 CYP26A1 MGAT3 OCRL UAP1 GOT1 INPP5A UROD ALG13 SPTLC1 DDOST MBOAT2 COX7C SGMS2 PPAT CYP4F3 POLR1B UPB1 SCLY ITPKA ATP5F1E HADHA TREH BCKDHB AGL PIGO GATM MGAT1 MGAT4B POLE UQCRH HSD17B4 CYP3A4 NADK CYP19A1 ACSM2A ACLY ALAS1 LPIN3 COQ7 NDUFS5 CDS2 NT5C GFPT2 IMPDH1 ALPG FH SPAM1 GLDC DPM1 ATP6V1E2 EHHADH PMVK CYP2J2 KMO ALDH1A1 NDUFC1 GGPS1 MAN2A2 P4HA2 ACSL6 ADA ABO UGT2A3 GNS TPH1 SDSL FAHD1 PLCZ1 CMPK1 UQCR10 DGAT1 PLA2G12A GALNTL6 NAGLU HK3 AMPD1 AMY1A GPAT4 GLCE TYMP IMPDH2 ACOX3 CBR3 UQCRC2 ATP6AP1 NME7 POLA1 RRM1 ACSM5 SMPD1 GBA3 COX8A FLAD1 ARG2 COX4I1 AKR1C3 CKM PCK2 PCCA INPP5J POLR3G TPH2 PPT2 AKR1B1 ATP5F1D SYNJ2 NNT IDH3B ALG11 PPT1 HADH FBP1 COXFA4L2 ADH4 ACAT2 POLE4 GPT2 ACAT1 GLUL PIPOX COX11 CYP3A7 DGKI EXT2 NDUFB9 NDUFA11 COX6B2 PC PLA2G4D
